Paper: PMC10283391
Source: Rummagene, which extracts columns of genes from supplementary tables. Genes are given as human symbols even where the study used another organism, and not in the table's order.

Column: 1852-4834-35-3-155.pdf-3-Table_2_Means_and_standard_deviation_of_microtensile_bond_strength_MPa_of_the_experimental_groups
Genes (5): PRB3, C6orf47, GPANK1, CLIC1, BAG6
